Paper: PMC10965919 (part 2 of 5)
Gene lists read by software from the paper's tables and supplementary files (Rummagene). Names were converted to human gene symbols, whatever the organism studied; row order is not kept.

Column: 41467_2024_46817_MOESM4_ESM.xlsx-4_UKB_MAGMA_genes-Unnamed_31
Genes (1373): DCAKD ACO1 UTP4 AKT3 HLA-DQA2 TLCD3B EIF2B2 CCDC91 FRMD4A NINL SKIDA1 VPS45 DIP2B FLII RBM39 TBX6 TMEM69 TXNDC5 BTN3A2 PIK3C2B VWA5B2 TTC28 TUBB3 CRIM1 LTBP3 SLX4IP VEGFA PLCD4 PNMA2 SNCAIP TMEM81 SLC27A6 ZHX3 EXT1 ZFP36L2 TBC1D10A NR2F1 HSPE1 CD46 FBXL19 KLF3 ALAS1 DOCK9 LAMB2 KIF1B FTH1 WASHC3 EYA4 KLHL27 DPYSL5 TCF7L2 EXOC6 ANKRD13B LMBR1L CAPZB FAM117B FOXP1 HEXIM2 ABCB9 ALX3 PTPMT1 UBA5 NISCH NICN1 PVRIG VEZT VAX1 POU5F2 ANGPT1 DLST SHTN1 RETREG3 FGD6 TAB2 ADAMTS13 ASB16 EBF1 IMPDH2 ADK SENP8 TFDP2 CNPY4 APOBR RNASEH2C FGFRL1 DDAH1 DR1 MLH1 MADD SLC6A20 RREB1 LMX1A ABI2 CFAP36 WNT2B SSBP4 JAK1 AMPD3 SIDT1 UBALD1 HYI HLA-DRA MAU2 NAV2 TUBA1C DCDC1 MFAP2 RNLS HORMAD1 AGBL5 NOTCH4 GNA12 SEMA6C HARBI1 HSPE1-MOB4 RPS6KL1 ASTN2 SREBF1 DACT1 COASY ZMYND10 AGAP1 ALDH1A2 SYNGAP1 GCAT MPL EIF4G1 PITPNM2 PRRC2A SF3B4 YLPM1 PROS1 SLC5A5 HIGD1C HEXIM1 SKAP1 EFNA3 DPH1 ABLIM1 SIX1 ATP13A2 CCDC51 MAP3K12 RNF5 GLS ANKFN1 PRRT1 RERE MUC1 TUSC2 H2AC6 STAT1 SLC45A4 L3HYPDH SNX2 MINAR2 WWP2 ENSA SPCS1 CEP250 CHFR ZBTB4 GLRA1 MAPRE3 ENTPD6 PLEKHG1 IGFBP7 TUBD1 SP7 GNL3 BOLA1 TCP11 SCYL1 ACSL6 DPEP1 DENND2B MED8 MTX1 KHK ROCK2 NEURL1 TOP1 NAA25 TM6SF2 TNXB KIAA1614 FADS1 DEPTOR SP1 DDX19A DAAM2 ARIH2 ATP5MC1 ECE2 UBA7 WNT16 HLA-C FOXD2 PPP4C TNRC6B PPP2R3A ARFGEF2 CPT2 RNF123 MACROD2 ACAD11 HLA-DQB2 CPA3 SLC39A1 MARK3 BMP4 ZNF276 FBN1 TARS2 TCF4 MUCL3 MLX CENPP AFF1 EFEMP1 ATG13 CLIC1 CYP20A1 VCAN TPM3 C2orf69 GTF2H4 WDR6 CERS2 ABHD16A PKM CHD6 RASSF1 SPAG4 HIC1 ARF4 PTPRF LIMA1 ELL NR2C1 LSM2 BAP1 TMED10 TBKBP1 MOV10 RP1L1 PLD1 ARFGAP2 ISYNA1 SLC25A20 TMEM273 C20orf173 TRIM39-RPP21 EML1 PABPC4 RAPH1 WNT9A CCDC71 AGBL2 ATAT1 CDK2AP1 STAG3 MTRFR PTPRJ AGAP5 C6orf136 NUCKS1 TMUB2 MLLT10 MDK NDUFAF2 SUGP1 MAPT FAM131A FRAT1 KDM4A ADAM15 FCF1 SPTBN1 OR4C5 SLMAP MAP3K1 H1-6 ARB2A HEATR5B AP5B1 PSMC3IP SPATA33 ERG GPSM3 GAB2 SERPIND1 SLC39A13 ERP29 DRAM1 FANCA MON1A TUBG1 SKIC2 FURIN SIRT4 TFR2 FOXO3 PIK3IP1 ITGAV FADS2 PDE8A IP6K2 MAL2 TCF12 ANGPTL2 NCOA6 MYRF DNAAF19 TMEM258 NSRP1 VWA7 VMP1 HLA-A ADAMTS9 ZBTB9 STRN3 MTMR9 TUBA1B UNC13D TIE1 RNFT1 RAB29 ILRUN CHTF8 DNM3 NUP43 TAF2 IFT22 MMACHC DNMT3B LATS1 ZNF438 CARF DEFB136 SCAND3 CARMIL1 NOA1 NHSL1 C2 RTN1 STAC3 C14orf39 SLC20A2 CALD1 SLC22A5 C6orf15 SZRD1 DARS2 KANSL1 AMBRA1 CSE1L EMILIN3 TMEM116 UBXN2A ACTR10 AFAP1 FAF1 WNT5A KRTCAP2 PRKAR2A SGF29 ARHGAP27 RPRD2 ZKSCAN8 SLC6A4 KLHDC8B ATXN2 OMG TMCC2 SLC39A10 THADA ATP2A1 SLC38A6 PARD3B EIF4G3 PDE3A C16orf95 DDR1 GOLGA3 STIMATE-MUSTN1 INS CPD PARPBP RABEP2 MSL2 SFMBT1 CHMP1A STAB1 TNIK STK17B PILRA SPI1 TLR9 DRG1 SLC25A37 KDM1A NEU1 PPP1R9B SUPT3H PPT2 HSPD1 DAAM1 SLC17A4 ZSWIM6 SIX6 TARBP2 KMT5A CNNM2 GIT1 ELOVL1 CC2D2A TOM1L2 TRIM31 ICA1L C6orf47 TF SPDYE3 SLC68A1 BAG6 NPHP3 GPANK1 AMHR2 CZIB GON4L KMT2D PKDCC SLC13A3 PGR BMP6 LRRC17 AJUBA TRIM65 GNA13 NSF WNT4 RPL37A EIF4ENIF1 RAB13 ERBB3 PRKAG1 GLT8D1 ZBTB32 F2 WBP1L EMILIN1 GSK3A TSC2 SMIM19 ZKSCAN3 PATZ1 KCNK2 TMEM214 FER PARP10 YY1AP1 COL11A1 CD248 SOX7 GMNC LUZP1 ATP1B3 CSTPP1 MICOS10-NBL1 TANGO6 PDE7B RPS12 ITIH1 FMNL2 EFNA4 PGBD1 SLC50A1 BLK IGF2 NEK9 ANXA9 SLC12A9 MAPK7 STRIP1 ZNF268 SEMA3F SLC17A1 NR1H3 SLC39A12 DENND4B KAT8 GFPT1 HPGDS SIPA1 LPIN3 NAGLU SPIRE2 MSRB3 CD19 WDR38 SHBG CRHR1 DNAH1 TRIM27 MRPS21 GREB1L MAP1LC3A SGTB PICK1 HLA-DQB1 FBF1 SENP3 SFXN2 GFAP NOL12 H1-0 ST3GAL2 PLEKHM1 ABHD3 PRKAG2 INS-IGF2 RBM5 ACTN4 SNX24 OR2B2 XRCC3 PPRC1 GPBP1L1 SLC44A4 CAMKV MAST2 PBX4 CIART TUBG2 FOXL1 PLCD3 SULT1A1 VRK2 HIGD1B LIN54 CAVIN1 MTCH2 ANAPC10 TMED5 ALDOA FAM170B ZNF165 LRP8 EFCAB5 MLXIPL SUFU TUFM FANK1 H1-1 MTMR2 DYNLRB1 FOXN2 DLC1 PYGB JAG2 ADAMTS6 CACFD1 ADAMTSL4 AUTS2 PRAG1 PGAP3 WDR75 ALX4 HM13 PADI2 SRRT DBF4B PLCG1 DNMT3A DCLK1 ITGB3 SPATA2L ZC2HC1C MTF2 EDEM2 RDH14 AGAP3 LIN28B ENPP2 ATP6V1G2 ZIC5 ZNF322 ADAMTS3 VPS35L TBX1 COL4A2 VARS2 DSTYK KCNK7 WHR1 HDAC5 TRPS1 TOX3 ATOX1 CORO1C NPM1 PTPN13 CDC42EP3 WDR12 HEY2 MUSTN1 APEH UBQLN4 TFCP2 AMT C17orf58 ARL17B CDC20 EIF3L SLC35F6 PGD APOM USP38 GINS1 FAM187A GLYCTK EPHA3 HSCB RBBP5 CCDC88C EFCAB13 MAGOH TSBP1 NME6 SEMA3G ATF6B MSTO1 TBX15 PRDM7 ANGPT2 RBM12 ELOVL7 ESCO1 DPP4 HCN3 DMRT3 SRR SSH2 COL5A2 DNAJC13 ACYP1 RHOC NRM ARHGEF12 CHRM4 ZNF589 BMP8A CDKN2C PLA2G1B PDE12 GRAMD2A SH2B1 TEX46 C1orf54 SNRPD1 MR1 EHBP1L1 RAPSN PARP6 MICA ANKRD54 GPR155 OR5V1 GIP CKAP5 RNF11 ARHGAP12 SEM1 ACVR2A EHMT2 STIMATE TLCD5 ROMO1 MUS81 TSR1 PCBP2 DOC2A CHEK2 REST FES LEKR1 HFE CCDC175 MCL1 ZFP36L1 H4C13 TLN1 STAT6 FEN1 CENPA ERC1 HP1BP3 ZIC1 CEP57 H3C12 GNB2 ADAM12 TRIP6 MVK FAM53B EPCIP WNT3 GSDMB NFIX ZSCAN31 ARL3 KIF18B SCAI PLA2G3 SEMA3D EGFL8 PHF1 GALR3 ZSCAN23 G3BP1 PIGU LRP11 ACKR4 ANKRD11 COLEC10 TCF19 LIMK2 TRAIP TUBA1A PKLR LAMTOR2 THNSL1 SH2B3 CREB3L4 ANKS1A EFS VPS26B FBXO31 TFPI HORMAD2 NBL1 H4C2 ARID4A IDUA BSN ALG3 SOX10 DGKZ CORO1A ARMH4 AP4S1 DST PLEKHH3 BAZ1B IFI35 ZSCAN12 ZSWIM8 SSR2 PI4KA STK36 ERI1 CSF2 C4orf36 WARS2 SLC16A8 COG8 HLA-DRB1 EIF3E LAMC1 MECOM NUP37 ABCE1 NCAPD3 RALGPS1 NBEAL1 GRINA LRP4 PKHD1 CD68 HLA-B SPMIP2 HAS3 RFX4 TUT7 EVI2A BORCS7 PXK RNF185 SNX32 PIK3R3 CDC42BPA PRUNE1 TNFSF13 SLC22A4 BET1L FXR2 C22orf23 TREX1 UBE2L3 STX6 PLEC H3C11 MEF2C ITCH TNFRSF11B ZBTB20 AKR1A1 TMEM167A BAG5 ISCA1 RRAS2 PROSER3 CAPZA1 IHO1 SLC45A3 MSX1 CCDC17 ADAMTS18 MC1R TWF2 ABHD1 ERF SNAP29 COL14A1 SV2A HLA-DQA1 XBP1 OTUD7B SLC10A6 CMPK1 MYO15A NEK4 EFNA1 NFS1 CLTC PSORS1C1 LMX1B LACTBL1 RAD51B ARHGAP23 BNIPL KATNA1 EXOC6B SLC41A1 MMAB ZNF142 RC3H1 PAWR KPNA2 STAU1 BCL2 CDC25A IFRD2 EVI5 GATA4 IP6K1 ITGB5 OTX2 POLR2F GABBR1 ARHGEF26 ZAP70 NAV3 ACBD4 ZKSCAN1 SYT1 PILRB POLR2A UQCC1 IGF2BP1 MTMR11 SCGN RBM6 OGFOD2 PSMC3 MSH5 BAIAP2L2 RPL6 SLC12A8 ZNF311 RPS6KB1 PINX1 PBRM1 NARS2 HLA-F ZIC4 SKOR1 SNF8 PTRH2 JMY ZNF3 KBTBD4 FBXO42 TSC22D4 CORO6 APOE MACF1 FANCL TNFSF12 CCR10 INHBC PPP1R3B PPP1R18 KMT2B MST1R ATPAF2 MYBPC3 TNFSF12-TNFSF13 NCOA7 PKD2 CCDC18 TRIM47 SPINK8 SMARCAD1 FSD2 LLGL1 KHDC4 SOCS2 SOX6 AGER H2BC15 KIF6 CHSY1 PTCH1 KPNB1 ABHD12 ZFYVE21 ERC2 CELF1 XKR6 PCCB ARNT STIL ADAMTS19 MEPCE DAP3 CYSTM1 ERCC8 PRR13 UQCC5 TCTA MAFF ITGB8 CIMIP7 SYT11 HDAC9 C1QL1 LAMC3 ABT1 SND1 NUAK1 CGREF1 TCF23 TRIM32 MSI2 PRPF3 PAPPA SHF OTUD4 SLCO1A2 MOB4 CEP112 JKAMP BCL7B ACADVL AGPAT1 H4C1 GOSR2 DSCC1 AS3MT TRAPPC13 MICB HYAL1 MGMT BPTF HLA-G SULT1A2 EGFR ARHGEF2 PCCA GOLPH3L QRICH1 DEF8 SDHB ZSCAN9 ADAMTSL3 RSPH6A CUX1 GINM1 IGF1 WNK2 NTN1 ACTR1A RELN SHLD3 RAB26 TUBB CSNK2B TMIGD1 FNBP4 PLA2G6 ST7L LRRIQ1 R3HDM2 TCF25 LRRFIP2 FZD9 ASH1L AMZ1 USP19 USP35 P4HA2 NCR3 NDUFS3 DDX39B SF3B1 CCDC117 YDJC HBEGF TP53I13 UBAP2L CAMK2N2 VPS9D1 PCNX3 NSUN3 ITIH4 ATP6V0A1 HMBS GPR135 NMT1 CPLANE2 SZT2 MLH3 GMPPB DEPDC1B KIAA1755 SERPINC1 EFTUD2 RALY AFG2A MTUS1 IL27 IL34 MFHAS1 RHOA PSMA3 CRTC2 PRR30 BAMBI FOXP2 DNAJC1 SCAMP3 WWOX FGFR1 STAU2 LRCH1 EIF6 ABRAXAS2 SYBU GOSR1 CALCRL TTC39A ARL6IP4 RAB11FIP4 FAM76B FAM171B TRIM39 BCL11A KDM6B SFTA2 KLHL24 GDF5 AIF1 NF1 TAL1 PPIC CAPN12 GIGYF1 SIRAL2 DNAH7 HYAL3 HSPB6 FAM167A ZBTB16 PLXNB1 H2BC13 AKAP10 TPM2 FAM120A FAT3 UQCR10 SCAND1 PARD3 FHOD3 ZFP57 TMA7 H4C8 IL3 RABEPK HMGA2 MST1 FDPS RPP21 SETD9 ERCC6L2 ENO4 H2BC5 OVOL1 PROX2 OR12D3 DHX36 SMG6 MTMR3 TBL2 PRTG VCL DDX6 FIP1L1 RTEL1 CENPL CISD3 ZNF652 PLEKHO1 NPEPPS SETBP1 ECM1 ZSCAN16 FBN2 PRDM6 UBTF EPM2AIP1 C1orf56 ACAD10 VSTM4 CFL1 TRIM26 PDLIM4 FBXL5 HROB BCAS3 ERBB2 CSNK1G3 UBE2Z CLK2 ATF1 TSPAN19 JAG1 TMEM131 ARHGAP20 PITX1 STH ENTREP3 NKAPL LST1 SFRP4 CENPK SCUBE2 WDR82 SFI1 CCDC171 CDHR4 RIC8B PDGFC THBS1 H1-5 TP53INP2 GJC1 RASL11B POLR2B CTSB USP4 SLC11A2 FNIP2 MICAL3 EIF2S2 ASCC2 DAG1 MAP2K5 POU3F3 NYAP1 MAPKAPK5 NEIL2 H2AC14 THBS3 TRIM46 TRIM38 SEMA3A CYP21A2 SLC4A1 COA8 SMIM15 CLCN2 ZCWPW1 H3C3 CDKAL1 CSRNP2 ANHX SH3PXD2A SPRY2 NUP160 EEF1AKMT2 MINDY1 MYO1B NUP210L ORC4 P4HTM CNTNAP1 PIK3CD NASP EIF2B5 FDFT1 EPO NT5C2 ESPL1 MTHFSD TG TYW5 MPDU1 ZBTB37 SCFD2 DEFB134 ARID1B KAT5 MAP3K11 JTB LIN37 DALRD3 LPAR1 UFSP1 KIF5B ALDH2 HHIP TRIOBP JAM3 DPYSL2 ACP2 BTN2A1 HECTD4 ZNRF3 ERGIC3 SPPL2C MEIOC PBX2 CEP120 PM20D1 SETDB1 ACHE SLF1 KLC1 CTSS DRG2 TRIM23 TRMT11 DCST2 FNBP1L SLC35G5 RIT1 CCDC43 KLHL20 MAPK3 PPWD1 BNC2 ZBTB7A CYP17A1 OSM ATF7 POU5F1 ATAD2B PSORS1C2 ATXN2L RFTN2 GATAD2A FAM13A DDB2 RAI1 ZKSCAN4 NOL4L C8orf74 LY6G6F PKD1 VARS1 PPP4R3A SLC35G6 C3orf62 PPP6C EVI2B ATRIP ARHGAP1 CPNE1 UNK GBA1 SLC17A3 PHLDB1 OR4B1 CLN3 DRC3 PFDN1 CCDC88A PASK GID4 TNKS RIN3 SLC17A2 CDH11 BRAP AMIGO3 TRMT61A DCST1 PACSIN3 ZNF10 MPHOSPH9 KIAA0825 CENPW CKB FGF17 TAOK1 ATP5MC2 THSD4 PLCL1 C1orf185 CBX5 FBXW12 RSPO2 RILPL2 PIPOX BOLL TRIM8 MYO9A NDST2 RUNX2 ZNF891 NT5DC2 PRR23A STRN MSRA EFNA5 ADAMTS8 MCPH1 GSDMA RELA H2AC16 TRAFD1 BNIP3L FSIP1 MIB1 MICALL1 ATXN7L3 XRCC4 MYO18A GLI3 FOXE3 BBS9 HSD17B1 CTSK LEF1 ROBO2 PISD TFAP4 YPEL3 ACTL6B ECM2 STN1 CPED1 ALKBH5 DLX6 DDN ETS1 GATAD2B PCMT1 CCHCR1 ZNF423 UMPS STAG1

Column: 41467_2024_46817_MOESM4_ESM.xlsx-4_UKB_MAGMA_genes-Unnamed_33
Genes (2303): NEK8 DPH1 ERGIC3 ACTR1A TMEM201 TOM1L2 IP6K1 DCC ANGPTL2 BAP1 TRAIP SIRT4 TFAP2B GPNMB LRRC17 SEC24C PCDH7 ERP29 ATP13A2 ALX4 RPS26 CHLSN FDPS CYP2C18 LIMK2 ITIH1 EVI2A RRAS2 ERMARD SART1 RP1L1 B3GALT4 CCDC43 HAPLN4 SLF1 FAM76B EPC1 VPS4A BSN SDHB RAB2A EFTUD2 RNASEH2C PLEKHM1 SPI1 FRAT1 GBF1 SLC25A20 SALL1 MADD HYI TAPBP TET2 TMEM219 FGFRL1 PGD AUTS2 STIMATE ERG CDK6 FAM110D SEPTIN11 WARS2 RNF39 PTPN11 PABPC4 PPIC EIF2AK2 PLCG1 JAK1 OR4B1 FURIN CUTA TUBA1B INPP5E RAPH1 SNF8 SETD1A PKD1 TUSC2 CRIPT SGTB XKR6 ZGRF1 PRR23A SLC10A6 H1-6 HP1BP3 GATA4 ASCC2 TUFM EXOSC9 TPX2 NR1D1 SCAND1 MTUS1 GPR88 CLCN2 ABHD16A PSMC3 ROMO1 CPD CD151 KAT5 KMT5A CPA3 GPBP1L1 CKB EIF4ENIF1 SLC22A5 SLX4IP INHBE GABBR1 ARID1B OR5V1 BCL7C FBXO42 CDSN KIFC1 ADD1 SCYL1 CCN1 COL5A2 STN1 ABHD17C AMBRA1 SPTBN1 DDX19A ECM2 SETD9 GPN3 FNIP2 CD2BP2 MVK IRAG1 FHIP1A SF3A1 IFRD2 SREBF1 ANO9 ARPC5L PUF60 PLEKHG1 ACKR4 MITF BTN3A1 SLC47A1 JMY CCDC18 ZNF48 FIBP ACYP1 CD46 SLC25A26 CEP112 MLX COX6B1 ZBTB20 BTN3A3 ZIC5 AGER ELL GNB2 POM121L2 PRSS12 MCRIP2 GPER1 SLC4A9 MTCH2 TLR9 PM20D1 AMIGO3 VPS26B LGALS9B DDX19B THBS3 CNNM2 TMEM263 RBM12 APBB3 MEIS2 ZSCAN16 EGFR SLC17A2 DR1 FAM187A MST1R NCAPD3 EIF3L FAIM SZRD1 TMEM184B ADAMTSL4 SEM1 ANGPT1 ADK MON1A SPAG17 PGPEP1 SCAND3 ALG3 PILRB GSDMB SMCR8 CCND1 AFAP1 MYT1 C3orf62 SOX15 OVCA2 CDC20 CYSTM1 TCP11 PRR19 CCDC188 NCR3 KMT2D PRRT1 DHDDS PIGF TSPAN19 CD248 PHF20 RNF215 TAP2 COL4A2 SYCE1L PRKAG2 SYNGAP1 ZBTB6 SMARCAL1 CCDC34 ABCB9 NF1 SLC12A8 SLC45A3 SYT11 SPAG4 PLEKHM3 MST1 GIP SCAMP3 DLST TLK2 CCDC71 WNT16 TMEM81 CACYBP C14orf39 EPN2 PARD3 EIF2B4 RNH1 EFNA1 NEIL2 DBF4B MCTP1 SFTA2 LIN28B NTN1 MICALL1 AMHR2 DNAH7 ANGPT2 LEKR1 SBF2 MTREX C6orf136 TPM3 TRIM46 FAM216A PTPN13 COPS4 ZNF564 BBS9 PTRH2 MYO1B PBX4 CHEK2 ASPHD1 HLA-A HPR FSD2 GRAP ACTR1B MAP3K11 NR2F1 PPRC1 KCTD15 VAX1 IQCJ C1orf146 CENPK LIMA1 SDCCAG8 KIF1B RANGAP1 DEFB124 TLCD3B CD19 FAF1 CSNK2B CHCHD3 ARHGEF15 BAIAP2L2 KIF3B FOXN2 PSMA3 DPYSL4 CREB3L4 MAP1LC3B PKD2 KHK MUSTN1 PDGFRA TAL1 B9D1 CHAF1A NAV2 ENPP2 EXOC6B DNMT3A PLPP1 PSMC5 BTNL2 DDB2 UBD DENND1A ARHGAP1 HFE RPL5 CHFR VIL1 PPIL2 SFXN2 PDXDC1 SNRPD1 H1-0 TRIM39 KLC1 VAC14 NPIPB8 GAB2 MEIOC TG KDM4B MAGOH PCCA TMEM101 SLC12A9 UTP4 CDK2AP1 SBSPON TIE1 LRP8 KLF3 NR2F2 TMEM52 ID1 TFPI ELAVL4 H1-1 CELF1 SUPT6H RABEP2 EYA4 RERE PCCB NAA25 WDR12 MUC21 MAPRE1 SPATS2L ATG7 NCOA7 UBQLN4 DOC2A FEN1 NR2C1 ZNF589 EPO SCRIB MYO16 UBXN6 PLEC SERPINC1 APOE PDHB ZSCAN31 SFRP4 ZBTB22 DHODH DAXX PRDM16 BMP1 CHMP1A SNX24 GATAD2A ITGA9 FAM53B GPT IFT140 ZNF311 PDLIM5 TNRC6A APOBR OLA1 EPM2AIP1 TSBP1 LRMDA TRIM31 LUZP1 FARP2 FOXD2 ATF7 SHMT1 PGAP3 ARB2A BTN3A2 NF2 EIF4G3 ERC1 HROB SETBP1 DNAAF19 LAMTOR4 LRRC49 COL14A1 SH3GL3 PRKD3 NSUN3 RPL37A PPP1R16A SPNS1 KIF5B AKAP13 MIER1 UGP2 GNA12 DRAM1 EIF3E LAMC3 GDE1 EXOC4 ARMC10 GLYCTK SLC39A8 SLC22A4 NRBF2 PTCH1 AFF1 DEFB134 GALR3 PASK ZNF652 ATF7IP TMED6 SOX10 GBA1 YY1AP1 LSMEM2 MAST2 DLGAP5 BCAS3 WNT2B TCTA GOSR1 FBXL20 QRICH1 MAP2K5 AP3B2 USP38 MAP2 FIP1L1 CYP27A1 ELP4 YLPM1 ZC3H6 WHR1 BTBD18 MTMR3 CAMK2N2 ABCE1 RAPSN DLX6 CACFD1 HNRNPH1 MYO18A ARHGAP15 EIF4A1 ATXN2L PROCA1 ALDH1A2 GDPD3 DHX30 AP5B1 MPDU1 UQCC5 FHOD3 RAI1 RPS6KL1 UMPS POU3F3 LY6G5C HMGN1 LMBR1L PCSK6 PPCDC TANGO6 PTPRF MLH3 G3BP1 THAP9 CDH11 ADAMTS13 VCAN TMEM106A MAPK7 PPP1R3B TUBGCP4 ZSCAN23 ZNF10 MYO9A FBXL16 RNF25 PLCE1 ERF NFIX IFT22 PMFBP1 MGMT CSE1L PSMD4 SSR2 KIAA1755 RBM5 STRN3 RPS6KB1 SRR HSCB OGFOD2 GBA2 SIRAL2 UFSP1 MFAP2 SLCO1A2 CHRNB1 NARS2 RSPO2 RALGPS1 ZBED8L SRP19 PADI2 GNA13 PDGFB MPIG6B MAPK8IP3 EVI2B RPP21 CTSK AARS1 MPPED2 FDFT1 CKAP5 CIMIP7 PRPF3 TNXB RAB13 PIP5K1B DHX36 TM9SF4 TTLL4 SLC68A1 ADAMTS8 GPATCH1 FTCDNL1 ATP5MC1 ENTREP3 PAX6 HMBS RNF212 WHAMM NT5C2 RASL11B SRRT PAFAH1B3 RARB MRPL32 SERPIND1 PSORS1C1 CHTF8 HHIP HYAL3 ADAM15 DENND4B EHMT2 AZGP1 ACTN4 ATP1B3 RSPH6A VWA7 HYAL2 EPS15 TAOK2 FBXO46 STX6 MLLT10 GLI3 PCGF6 FBXL7 UROS CORO6 FIMP1 IGF2BP1 ADD3 FGD6 RTEL1 CTSS NEO1 WASHC3 TRIP6 DRC3 STAT6 TTC27 RABGAP1 NCAPG AGRN RPS18 TMEM129 PSENEN INO80 ZSCAN21 PCNX3 SEC31A UBE2L3 TOMM40 TAF6 GLT8D1 MFHAS1 PPP1R9B RAET1E DAAM1 BCL2 PPP2R3A DNAH12 FBXO34 MAU2 GREB1L OVOL1 SIX1 RHOQ RASGRP3 ILF3 PPP4R3A NADK POLR1F NELFE ALDOA HSD3B7 PINX1 DOCK9 RAD9B UBXN2A SRA1 LAMC1 CSTPP1 PTK2 ZFP91 MARK3 FZD9 JMJD1C TRIM27 SMIM15 ALAS1 CDC42EP3 LRRC71 CAVIN1 SGSM2 PKM TMA7 SPPL3 TCF25 IL34 STX4 PITX1 DMWD CCDC12 TNRC6B SIDT1 FADS3 CHRM4 GNRH1 KAT8 AP4S1 WWP2 CCDC171 ABHD15 GPATCH11 H2BC13 FBXL17 ZSCAN29 NRIP3 TRIM38 NPAS3 MSRB3 CERS5 TRMT61A CALD1 FADS2 FXR2 PATZ1 PIPOX KIAA2012 ESYT3 HLA-DQB1 MIER3 SUPT3H WNT4 JTB NAV1 GNAT1 CEP70 CRTC2 ABCF2 YPEL1 CYP17A1 ZAP70 DNAJC13 SLC35G5 PSMC3IP LPIN3 CUX1 MAPDA MECOM MKNK2 FBN2 VAT1 ZBTB32 FBF1 ANAPC10 MMACHC SLC11A2 H3C12 EFNA4 PPFIBP1 SBNO1 SEZ6 PDE7B TRPM3 VKORC1 CLK2 MSTO1 MAP3K1 PPP1R18 LY6G6C ANKRD54 KPNB1 CYP21A2 DAG1 PARP10 CARF SLC16A8 ROCK2 SLC5A5 MAPT EXOC6 CAPN2 ZNF436 BRD2 ARHGAP20 IGSF9 CYP26B1 ZNF142 CTNNB1 MTF2 TMEM145 TOX3 STIL ZNRF3 C14orf93 HSPB6 MDM4 SOX9 TBC1D9B FYN LACTB2 WFIKKN1 GDF5 PITPNM2 CENPW LATS1 CNTN2 EFEMP1 KLHDC8B ZKSCAN8 SLC20A2 ARHGAP31 CCDC17 FADS1 CASTOR1 REM1 CFL1 GPC2 HSPA1A ZAR1 PRKCZ THBS1 ZSWIM6 ANKFN1 SPRY2 BLTP3A PXN FOXO3 UNC13D NYAP1 NBR1 CIART SPATA2L ZNF140 IP6K2 PTPMT1 SLC35G2 MEGF9 GSK3A ADAMTS3 HBEGF FAM170B PLXNA2 BAG5 HECTD4 FRMD4A TUBA1A SELENOH DGKZ SF3B4 CD68 MR1 ARHGEF2 ITGAV KIF21B ARPC3 TRIM26 VMP1 TRIM23 ZNF423 MINAR2 KDM6B CDCA2 ARHGAP27 ZP1 MCCD1 DSCC1 SMARCD2 DNAJC24 NFATC2IP GNPTAB SEC31B PPP6R3 C1orf54 MAP4 ZBTB7A ABLIM1 FAM3C CPSF4 PISD DPYSL2 BNC2 NSRP1 SPDYE3 AGAP3 OR2J2 CAPZB CCDC88C G6PC3 NECAB3 KCTD9 PROX2 IGF2 RHOA NEK9 CSHL1 EXT1 PVRIG C6orf47 USP46 CADM2 PIK3CD VARS1 BMP8A HLA-DRA EIF2B5 TBC1D5 MYO15A TP53BP1 HLA-F HVCN1 RBKS CDKN2C IL27 USP1 STAU1 HEXIM1 CHIC2 STK36 ADAM11 TMEM196 MLXIPL TRAFD1 ECE2 DACT1 JADE2 ZNF768 H2BC4 FAM186A WNT5A RHOC TLCD1 RASGEF1C RTN1 TMEM116 TRPS1 COASY CHSY1 RGP1 CGREF1 RNF11 TMEM131 ASAP1 PLEKHO1 IER5 SFI1 OMG HEY2 FES RPS6KC1 GPSM3 NBEAL2 MYLK2 CARMIL1 IDUA SLC27A5 STH PTPN21 DUSP8 HIGD1C DARS2 SYBU SPATA7 NAV3 ATOX1 CNPY4 MSH5 SLC39A13 PHF1 CNTNAP1 ZNF605 SMAD3 ZNF789 SZT2 ATF1 C4orf36 SYT1 VPS9D1 SIPA1 CDC42 BHLHE22 DNMT3B COG8 ADAMTSL3 SNX2 STRADA MED8 ABHD12 BCL11A SLC25A37 PMPCA ATXN7 GPR135 MEPCE ADAMTS19 TMCC2 SNX32 DDX42 ERC2 FAM120A ERCC6L2 SMG6 CRACR2B ZFP57 SPEM2 GABPB2 SLA LTBP3 NME6 GPX1 LARGE2 CLEC16A GNL1 BRD3 CFDP1 GALNT12 TCF23 NTAN1 INPP5A ZMYND11 SP1 C1QTNF4 SACK1C NDFIP2 PAWR WWC1 RNFT1 IBA57 HIC1 EDEM2 USP34 MCIDAS SOX5 LYPD6B APCDD1 ATG14 SPINK8 COA8 SKIDA1 PLA2G1B HDAC9 TLE4 PRUNE1 STK17B EFNA3 HLA-C INS-IGF2 NUDT14 SLC16A10 ACVR2A SPACDR IL3 EMILIN1 ATPAF2 SLMAP MRPS14 E2F1 RC3H2 TNS2 MKX GIT1 ARL3 TSSK6 DDX6 FRZB YJEFN3 SLC35G6 HSPE1-MOB4 AGPAT1 NFKBIL1 GNL3 SLC35D1 POU5F2 BANF1 ANO2 CORO1A GPR155 EMC2 SENP8 ATP6V0A1 PAPPA2 ITIH4 LRRC24 DDX39B GLMN GMNC PDE3A LTAP1 EFS DGKI GMPPB KIAA0825 KDM2B TMEM165 ZDHHC5 HLA-DQB2 MSH3 GH1 ARMH4 IER3 PHETA1 MICAL3 ROBO2 CSF2 ZKSCAN5 BNIP3L DOCK7 NOB1 PARP6 NUAK1 SCGN WWOX RBM6 THSD4 TSC22D2 SULT1A1 ZMAT5 RND2 NUP210L PRRC2A ARNT ERI1 PTBP1 CLYBL FHL5 TXNDC5 TRIM13 COX14 HSPG2 MAP1LC3A PI4KA GRB10 HLA-B HLA-DQA2 TAOK1 SEMA3G RBBP5 SPPL2C EBF1 STUB1 CDHR4 NEURL4 DPYSL5 TAF2 VPS45 BRCA1 SV2A ADAM12 ANKHD1 RNF123 NSF CDH1 PLA2G6 VARS2 NCOA6 NACC1 ENTPD6 ZFP36L1 CTF1 MYBPC3 ARIH2 ZHX3 ILRUN GON4L SLC41A1 KY SAXO2 MAPK3 BRWD1 PLEKHA6 ATP5MF STX8 SEMA3D SP7 NAGLU PPP4C C8orf74 NASP SH3PXD2A NOC3L FOXP2 ABCG2 OTUD4 DPP4 TAF5 CYP20A1 PHF10 KBTBD4 CNOT9 MEGF8 KIF2A HP TRMT1 ENTR1 PLCH1 SH3GL1 FAM107B C2 WDR38 NIP7 HSPD1 LSM2 USP37 CLEC18A OCIAD1 ZNF668 CLOCK TRIOBP PRDM6 SF3B3 YDJC USP4 GNAI2 CNBD2 FANCA CFAP36 IGFLR1 NDUFS3 NKAPL PTGES3L ITGB5 EGFL8 FAM222B CENPL FNBP4 UBE2Z TPM1 KIF9 L3HYPDH GPX5 XRCC3 ERBB3 LRP4 IGFBP7 ALKBH5 XRN1 TRMT11 GAL3ST4 SGF29 CDC42BPA TUBB KCTD13 HLA-DRB5 RAD51B ACSL6 KRTCAP2 ATAT1 GRAMD2A VEZT RPL6 BAG6 CABP7 MAPRE3 CHMP7 TEAD1 MYRF DENND2B PRRG2 ZNF184 RETREG3 TMEM258 BRSK2 HTR1D FER IL25 TYW5 ANKRD13B DLG2 HMGA2 SLC50A1 LIN54 EEF1AKMT2 EPHA4 LIMD2 TNFSF13 PRR12 ASB16 TBX15 GOSR2 FTSJ3 MAST4 RASSF1 SPATA21 SUFU MAPKAPK5 TRIM37 FLOT1 SGIP1 SCAI ARFGAP2 PRKAR2A TUBD1 POLR2F HSPA1L C16orf95 ST3GAL2 ITCH SCFD2 CRB2 ACTR10 LCORL JAZF1 CACNA2D2 ELP6 ZFYVE21 PPP1R1B TMUB2 LYL1 PSD POLR2A BTN2A2 SLC17A1 MSI2 ZNF526 WDR90 WNT8B LGR4 PILRA TRMT2A GIGYF1 ATAD2B MCPH1 FBXL19 LAMB2 AMPD3 SLBP LOXL2 ACTL6B ALPK1 XKR9 SATB2 WDR24 ANHX WDPCP SF3B1 ARPC2 CDC25A GRINA AS3MT CEP192 SIX4 NOL4L ARFGEF2 NR1H3 TRIM10 NPHP3 FOXP1 DCLK2 CLDN23 ATP6V1G2 PLA2G3 HYAL1 MTMR9 PLEKHA1 SEPTIN1 BCL2L1 PCBP2 SLC4A1 DEFB119 DLG4 SLC17A4 ASTN2 HSPA5 LY6G6F-LY6G6D ARF4 ZSCAN9 LTA MSRA DEF8 FCHO2 PDLIM4 VPS29 BLMH RFTN2 NPEPPS NANP ARF1 FBXO31 SLC39A10 MPL SEMA6C NINL SEPTIN2 CEP120 SPC25 DST NRP2 EPCIP RBM26 ZBTB9 FARSA JAG1 CADPS PLEKHB1 HORMAD2 FMNL2 DEPTOR HELLS TBC1D10A ARID2 MAP3K12 FANCL PDSS2 ARHGAP12 GRN RNLS COCH FSIP1 TMEM167A LEF1 PTGES3L-AARSD1 FBN1 TMED10 CHD7 HIVEP2 CTDNEP1 ACHE ST3GAL6 BORCS7 PDLIM1 DNAJC1 JAM3 MAFF MICB ERVMER34-1 CERS2 CCDC88A PACC1 ZNF891 EIF4G1 TMEM161B PROS1 WDR20 CLN3 LLGL1 VEGFA SSH2 SENP1 RAPGEF2 WNT9A RELA SOCS2 SND1 HAX1 C3orf18 C2orf69 MSI1 CLDN7 ELOVL1 ESCO1 CRB1 ISCA1 RAB11FIP4 SNRPC ANO1 DMRT3 MPHOSPH9 HOMER2 UNK ZNF3 CTNNAL1 DAPK1 SEPTIN9 HPGDS UBA5 ZKSCAN1 LSM4 AMT SCAP REEP5 DEFB136 GCAT NOSIP PPP1CC BAZ1B STIMATE-MUSTN1 ZFHX3 ROBO1 ORC4 RAD23B MYO6 AGAP5 FZD3 SENP3 RPS6KA1 ARHGAP19 EPHB1 ZBTB26 TAB2 BTN2A1 PTPN1 SOX7 EHBP1L1 GJC1 BICD2 LEO1 ZNRD2 HIF1AN ASTL EIF2S2 CLP1 NCKAP5 MDK PXK LY6G5B DHFR2 FBXL13 ARPC1A TUBA1C AHCYL1 SUOX RPL35 TCF19 WDR6 TMOD2 ZNF322 PCMT1 PTCD1 FAM117B RALY OR14J1 DAP3 OTX2 KIF6 APC FTH1 MLLT3 SLC66A3 DPEP1 TPM2 H2BC5 WDR75 SNX17 DCBLD2 SHROOM3 H2BC12 NFS1 ANKRD11 BCL11B EMX2 ZBTB16 PTDSS2 TP53INP2 CXXC5 LACTBL1 RNF5 CCHCR1 AKT3 CALCRL IFI35 MOV10 VRK2 MUCL3 SLC2A4 TFR2 ADAMTS18 AP4M1 ZBTB12 PWWP2B CIAO3 ARHGEF26 POU5F1 JMJD7-PLA2G4B EIF6 LAMA5 CAMK2G H2BC15 GCKR NDUFA12 ENSA AGBL5 ANGEL2 ARID4A SNAP29 NDST2 NUCKS1 AKR1A1 FAM124B PLD1 ZKSCAN3 ATG16L2 NOTCH4 H1-5 MED19 SLC26A6 ACBD4 LRRC14 SPATA33 MAP4K4 TRAF4 RPP14 FCF1 QPCTL OR5B12 HAS3 ESPL1 IHO1 PRKAG1 CPSF6 PRDX1 EFCAB5 RHPN2 STAU2 CAPZA1 HDLBP MTRFR MYPOP AGBL2 MED1 PICALM TTLL5 DEDD2 SLIT2 BNIPL ZNF655 NFIC NPM1 TBC1D10B PNMT QARS1 SPECC1 CHD3 FAM167A INA IGF1 TREX1 FCSK SPON2 GDF6 TLN2 ITGB3 NCOR1 GLRA1 MYO1H HM13 SEC16A HERC1 TUBG1 ATP5MK PKDCC DUSP15 TSC2 MTSS2 DGKB TLCD5 BRAP ZNF276 SNAP91 PIK3IP1 SENP6 ZNF446 DLC1 ANKS1A BCKDK ATP5MC2 NUP43 MYH10 UQCR10 COG4 EML6 FOXH1 MAML2 RFX4 TCF4 NLN C16orf96 NMT1 ANP32E WBP1L HLA-G TCP11L2 MRPL33 TBX6 UBA7 ZKSCAN4 EFCAB13 MAGI2 CAMKV OSBPL2 GPX6 SRCAP C1orf56 PLXND1 APBB2 TMIGD1 ABRAXAS2 TAF11 ZFTRAF1 LIN28A PHLDB1 ZBTB10 NICN1 CCP110 BABAM2 SLC45A4 RAB3IL1 CYB5D1 GATAD2B MAPRE2 SFRP2 GID4 AP3M1 TNKS SSBP3 MTMR11 DMGDH RDH14 NPRL2 SEMA6A MTX1 FRYL CLTC NEK4 LSM12 PID1 CPEB1 CPEB4 PRR30 ELOVL7 XPR1 ASH1L HSPE1 DHX29 SLC39A12 PGBD1 KIF18B MOG STAG3 TMED5 FANK1 NUP210 KCNK7 CCN3 GPANK1 PHF12 KCNRG EIF2AK3 EP300 SNCAIP TTC39A PICK1 F2 MTMR2 LDLRAD4 RTN4 GINM1 PLEKHH3 CDC20B MACROD2 HORMAD1 TTLL6 LIN37 GFI1 RILPL2 RAB6A TRAPPC13 NDUFB8 KIAA1614 CPT2 VCL CDC42SE2 POLR1H C20orf173 L3MBTL2 KPNA2 NCKIPSD HEATR5B ACADVL ZNF786 BMP4 MRPL11 TRIM65 AJUBA KLHL24 SPG7 ACAD11 AKAP10 TRIM47 SLC35F6 TTC28 JPT2 SHTN1 CSRNP1 FGFR3 HDAC5 AMZ1 STON1 PARPBP TFAP4 BBS7 ARHGEF12 MSL2 CEP250 TRIM8 CCDC91 C1QL1 GIPR FGF17 ENO4 REEP3 SPIRE2 PFDN1 RELN CBFA2T2 TBL2 CCDC157 TNFSF12-TNFSF13 SMIM19 LY6G6F RC3H1 KLHL27 ANKHD1-EIF4EBP3 CENPA FGFR1 SOX6 ATP2A1 SLC38A6 CAPN12 FBXL22 TMX2 APOM COL11A1 KLHL20 HNRNPK IMPDH2 HAPLN1 FAM13A TUBG2 STAG1 FKBPL PKHD1 ATP5MF-PTCD1 KANSL1 CIC ZFP36L2 MMP24 DIP2B KLHL7 TSC22D4 NHSL1 PLCD4 PPWD1 CELSR1 LPAR1 BMPR2 LRRFIP2 KHDC4 IER2 NCK1 PRSS53 CKAP4 THOC7 ABHD3 AAMP PARD3B PDZRN4 YPEL3 GOLGA3 CD14 ZNF438 PACSIN3 VWA5B2 MEF2C AKIP1 TRAPPC14 IGF2BP3 ICA1L MOB4 NDEL1 WDCP ACYP2 MUS81 PHF2 CMPK1 HCN4 LAMTOR2 SKIC2 ARL13B RAB29 XRCC4 PRTG SMIM24 ISYNA1 HEXIM2 CELSR3 SORBS1 COX8A BICD1 HNRNPR GFAP CCDC9 ZC2HC1C RPL27 EFNA4-EFNA3 SMARCAD1 OR2B2 APOC1 CHD6 TEX46 MAIP1 PROSER3 CAMTA1 NDUFA13 HLA-DRB1 NFIA PHF23 MUC22 MC1R DAB1 STRBP SMARCC1 RIT1 SFMBT1 CZIB C17orf58 HLA-DQA1 LEMD3 CDKAL1 PNMA2 BANK1 ZMYND10 PDE8A GLS AGBL4 SEMA3A MUC1 BAMBI DALRD3 STAB1 BTN1A1 SUN1 CABCOCO1 PPT2 PYGB BLTP2 FAM171B SH2B3 JARID2 LHPP MYL4 ZBTB37 NDUFAF2 PPFIA1 SETD2 DHX32 STAC3 FBXW12 C22orf23 EFNA5 ANXA9 FOXL1 TUT7 COG5 HECTD1 NOSTRIN CHADL WDR82 FOXS1 ZNF398 TLN1 LRRIQ1 FNBP1L FAM171A2 ATG13 CCDC47 ALX3 GAPVD1 TARBP2 KLHL29 USP19 ADAMTS6 SPRYD7 STRN ZSWIM8 SLC17A3 SLC44A4 TFCP2 CPLANE2 ECM1 FAT3 FAM131A CDH3 TNIK CCNC ARHGEF11 FOXE3 COQ8A DNM3 ATF6B DNAH1 REST KIFC2 CDK10 BPTF PSMD6 RPAP2 IL17RD POLR2B JKAMP ROR2 KDM4A UBAP2L RIC8B DYSF STAT1 DCLK1 SHLD3 ACP2 TMBIM1 TULP1 PIK3R3 DCST1 TCF7L2 GOLGA4 XPNPEP1 SCUBE2 PRDM5 ZNF608 HIGD1B SSBP4 AARSD1 CCDC117 ZBTB4 LRCH1 CTSB ZIC4 ZSWIM7 DYNLRB1 NOA1 AIF1 KIAA0586 CCDC51 FAM120B CRHR1 UFL1 TSR1 CBX8 FOSL1 BICC1 TNS1 SPSB3 APEH PRDM7 ANAPC7 TXNL4B CHCHD7 CSNK1G3 KMT2B ADGRV1 COX4I2 TESC WNT3 WDR46 NRP1 TACC3 H4C8 PKLR SLC10A4 NUP37 ZIC1 KLHL18 VPS35L KATNA1 DOCK3 CCDC175 RPRD2 BMP6 SLC25A33 DRG1 PIP5K1A RHOT2 DEPDC1B RABEPK ZSCAN12 CPNE1 DAAM2 BOLL GOLPH3L ZEB2 EIF2B2 USP3 PSORS1C2 SEPTIN4 DEFB121 NT5DC2 DCDC1 USP35 MTHFSD NBEAL1 RNF185 ELP1 GOLGA1 PIK3C2B PIGU COLEC10 NFAT5 CEP57 PTPN23 UQCC1 HCN3 FBXL15 MYL11 SIX6 COL2A1 COQ10B ZCWPW1 STX1B GTF2H4 RADIL INS GINS1 TMEM214 TMOD3 UST HSD17B1 CORO1C MICA P4HTM SELENOO WNT3A MAL2 DCAKD TUBB3 DENND1B HARBI1 RUNX2 TMEM273 CPED1 CUEDC2 NUFIP2 ST3GAL3 TARS2 NFKB2 EFEMP2 TMEM69 SEMA3F OR12D3 FLII H2AC6 MMAB PBX2 SDF2 SLC6A20 TRAF3IP2 DDN DVL2 SNTB2 TESK2 KDM1A EML1 ACAD10 TRIM40 RAB26 ADAMTS9 SETDB1 CBX5 PAPPA PDGFC RABGAP1L ZNF268 KDM7A RAMP2 INO80E TNPO1 SHBG STPG2 MCL1 LGALS3 ABI2 TP53I13 EVI5 NRM LIN7C ALDH2 MFSD2B ZNF689 TP53BP2 CPNE7 P4HA2 NOP58 SH2B1 SPCS1 MCM7 MIB1 STRIP1 SLC6A4 PRRC2C IGF1R TBC1D12 DDR1 FGF18 CRIM1 XBP1 SLC39A1 RAB5B SUGP1 PNKD EPHA3 CLIC1 DVL3 UBTF BLK DENND6A MSX1 LRP11 PLA2G4B CRAMP1 CILP2 C1orf185 CFAP141 PGR KCTD3 AGAP1 ERCC8 MON1B EMILIN3 ZNF425 RIN3 MLH1 WNK2 ZNF646 ATRIP DDAH2 AFG2A ARL6IP4 TWF2 TRIM39-RPP21 TNFSF11 RNF175 PIGS GPR22 ABHD6 MPND TBKBP1 CHPT1 C6orf15 PRR13 ABHD1 HEMK1 TCF12 HBP1 TMEM132A LST1 MACF1 TNFSF12 QSOX2 ST7L THNSL1 MINDY1 ABT1 TBC1D22A ELP5 RBM39 OSM THADA PLCL1 DSTYK H4C3 PLXNB1 PBRM1 PDPR PRSS16 ATF7-NPFF LYRM7 ZNF462 CELF4 IRF2BP2 POFUT4 DDAH1 TMEM106B PLEKHA7 NUP160 TFDP2 PDE12 PHACTR4 ARL17B MICOS10 FNIP1 CSPG5 PDF VSTM4 PLCD3 CA14 DNAJB13 DRG2 MOB2 RREB1 KCNK2 CTNND1 TNFRSF11B UBAP2 RECQL4 SHF ATXN2 CFB IPO11 SULT1A2 HAGHL PRSS8 JAG2 TOP1 BCL7B TM6SF2 NCKAP1 SPMIP2 PPP6C HLA-DMA ZNF165 ATXN7L3 NEU1 SLC27A6 CCR10 NISCH SEMA4D TRIM32 WIF1 CALML6 TANC2
